Source: Rummagene, which extracts columns of genes from supplementary tables. Genes are given as human symbols even where the study used another organism, and not in the table's order.

Genes (19): ACE AMY1A CFHR3 DSG2 ENPEP H2AC25 IGFBP7 KRT7 MRC2 OSCAR PDIA3 PM20D1 PNP SAA2 SCGB3A1 TAGLN2 TLN1 TRPM3 TUBB1
Column: Table_4.DOCX-0-Protein_name

Paper: PMC13599130
